Source: Rummagene, which extracts columns of genes from supplementary tables. Genes are given as human symbols even where the study used another organism, and not in the table's order.

Genes (11): IQCB1, TULP1, GUCY2D, ABCA4, RDH12, USH1G, NMNAT1, CRB1, CNGA3, RP1, BBS2
Column: 41598_2021_Article_98677.nxml--Gene_name
Caption: all very rare, with no occurrence of homozygous individuals in the gnomAD database (Table **3**)  Allele frequencies and pathogenicity scores for all variants identifiedABCA4BBS2CNGA3CRB1GUCY2DIQCB1NMNAT1RDH12RP1TULP1USH1G

Paper: PMC8481312
